Source: Rummagene, which extracts columns of genes from supplementary tables. Genes are given as human symbols even where the study used another organism, and not in the table's order.

Genes (21): CCDC88A KDM1B NEK2 MDM2 KIF18A SKP2 CCNB2 RDM1 NUF2 CDC42EP3 HMGB3 GDF15 CDK1 KIF2C ZNF655 GOLM2 HMGB1 GAPDH NRAS PLAC8 ANTXR1
Column: 41389_2022_418_MOESM1_ESM.docx-0-Gene
Caption: with normalization to the expression of GAPDH. The primer sequences were listed in Table **S1**  Supplementary materials

Genes (9): PLAC8 AKT1 MDM2 CDK1 CCND1 PIK3CA HMGB3 GAPDH ZNF655
Column: 41389_2022_418_MOESM1_ESM.docx-1-Primary_antibodies
Caption: with normalization to the expression of GAPDH. The primer sequences were listed in Table **S1**  Supplementary materials

Paper: PMC9352668
